Paper: PMC13669795
Source: Rummagene, which extracts columns of genes from supplementary tables. Genes are given as human symbols even where the study used another organism, and not in the table's order.

Column: NPH-252-1376-s001.xlsx-Table_S10-Unnamed_2
Genes (14): E2F2 ORC3 MCM2 ORC1 ORC6 PCNA BUB1B MCM7 POLA1 MCM5 MCM4 EDIL3 MCM3 MCM6
